Paper: PMC11234209
Source: Rummagene, which extracts columns of genes from supplementary tables. Genes are given as human symbols even where the study used another organism, and not in the table's order.

Column: ijbsv20p3269s1.pdf-6-Gene_names
Genes (10): CBX3, CIB1, DBN1, FLNA, PARP1, PRKDC, PSMD3, SLC1A5, SNCA, TUBB3
